Paper: PMC11958418
Source: Rummagene, which extracts columns of genes from supplementary tables. Genes are given as human symbols even where the study used another organism, and not in the table's order.

Column: 13105_2025_1067_MOESM1_ESM.xlsx-Table_S3-Unnamed_2
Genes (11): CST1 TTR S100A8 CST4 CSTB SFN PIGR PMM2 YWHAZ BPIFA2 CST2

Column: 13105_2025_1067_MOESM1_ESM.xlsx-Table_S4-Unnamed_2
Genes (24): S100A7 TKT PNP CST1 JCHAIN PIP AZGP1 ACTG1 PIGR TF CRISP3 GAPDH PFN1 CA6 CSTB LTF ACTB TPI1 ARHGDIB HP ENO1 KLK1 PPIA S100A9
